Paper: PMC11181352
Gene lists read by software from the paper's tables and supplementary files (Rummagene). Names were converted to human gene symbols, whatever the organism studied; row order is not kept.

Column: BLOOD_BLD-2023-021640-mmc1.pdf-1-gene
Genes (42): ADAMTS1 ADAR ATP1B1 BAG2 BHLHE22 CCNA2 CDKN1A CMPK2 DOCK10 EFNA5 EIF4G2 FOSL1 HSPA4L HSPD1 HSPE1 HSPH1 IFIT5 ING2 LETM1 LMNA MANF MOV10 PCDH7 PGR PSMD11 PTBP1 RAI14 RNF168 RRM2 SLAIN1 SLC30A1 SLC35F2 SLC4A4 SMAD6 SNRPA1 SQLE TCF24 TCF4 TICRR TRANK1 VCAN YAP1
